Gene lists read by software from the paper's tables and supplementary files (Rummagene). Names were converted to human gene symbols, whatever the organism studied; row order is not kept.

Genes (22): CLDN10, CLDN2, CLDN6, CLDN23, CLDN16, CLDN4, CLDN9, CLDN22, CLDN3, CLDN11, GLI1, CLDN20, CLDN7, CLDN8, CLDN19, CLDN12, CLDN17, CLDN14, CLDN15, CLDN25, CLDN18, CLDN5
Column: CAS-108-2130-s002.docx-0-Gene_Symbol
Caption: was detected between the NC and KD cells in the normalized GeneChip results (Table **S1**)  Table S1. Desmoplakin, claudins, and GLI family zinc finger 1 (GLI1) had no change after knockdown of dermokine (DMKN) in PANC‐1 pancreatic cancer cells by GeneChip scanning  Click here for additional data file

Paper: PMC5665845
